Paper: PMC11346252
Source: Rummagene, which extracts columns of genes from supplementary tables. Genes are given as human symbols even where the study used another organism, and not in the table's order.

Column: 10020_2024_898_MOESM1_ESM.xlsx-CRACoV-HHS_Full_candidates-Genes
Genes (164): GPI, MYDGF, B2M, SAA4, SERPINA3, HSP90AB1, CARD9, SAA2, ERAP1, GSTO1, PLTP, RETN, APOC1, PRDX6, CFHR3, AFM, PGLYRP2, APOA2, GP5, PGK1, PF4, MMRN1, TIMP1, FN1, CA3, CA1, LRG1, ALDOB, SPARC, VWF, SERPINA10, FGL1, SAA1, CALR, TNC, GGH, LUM, S100A9, PVR, APCS, PPBP, CETP, CAT, CD99, SFTPB, MARCO, APOC2, CSTB, NAGLU, BLVRB, PEBP4, SH3BGRL3, HP, CRTAC1, STOM, CDH2, LGALS3BP, GOT1, SHH, LBP, IGF2, STXBP5, SERPINA1, MIF, ICOSLG, SERPINA5, APOA1, FAH, MPO, PNP, ARHGDIB, PON1, ORM1, TTR, OAF, DLK1, TNXB, PRDX2, GAPDH, ANXA1, IGFBP3, COMP, AHSG, APOA4, THBS1, BPGM, ORM2, CA2, THBS4, CSF1, TPI1, S100A8, GLO1, SELENBP1, LILRA3, SCGB3A1, GPLD1, MBL2, ANTXR2, SRGN, TKT, NID1, LDHB, FBLN5, ADGRG6, PCOLCE, CLEC3B, IDH1, MMRN2, ITIH2, CTSS, PFN1, CAPNS1, HBB, C9, CRP, SLC4A1, HSPA8, VCL, MGAT1, BCHE, WFDC2, HBA1, APOH, NOTCH2, CD14, ATRN, SNCA, TXN, MSN, HGFAC, S100A11, SHBG, LAMP1, MMP9, HRG, ITIH3, TF, LDHA, PI16, HSPB1, CTSD, HSPA4, NEB, RBP4, YWHAZ, HBD, APOC3, ALAD, FGA, IHH, PGAM1, CFHR5, CHI3L1, LYVE1, SERPINA4, DSG2, GSN, FGG, IGFBP2, SERPING1, PRDX1, VCAM1, ENO1
